Paper: PMC11700055
Gene lists read by software from the paper's tables and supplementary files (Rummagene). Names were converted to human gene symbols, whatever the organism studied; row order is not kept.

Column: 429_2024_2873_MOESM1_ESM.docx-2-Moderator_Dementia_vs_Controls
Genes (8): C2 C3 C4A C12orf57 C6 C5 C7 C9
